Gene lists read by software from the paper's tables and supplementary files (Rummagene). Names were converted to human gene symbols, whatever the organism studied; row order is not kept.

Genes (9): ACTB CYC1 GAPDH GUSB HMBS HPRT1 LDHA PPIA RPL4
Column: BMRI2019-6131879.nxml--WT; BMRI2019-6131879.nxml--HG; BMRI2019-6131879.nxml--HG_1; BMRI2019-6131879.nxml--HG_2; BMRI2019-6131879.nxml--H; and 11 more

Paper: PMC6541955
